Paper: PMC7147090
Source: Rummagene, which extracts columns of genes from supplementary tables. Genes are given as human symbols even where the study used another organism, and not in the table's order.

Column: oncotarget-11-1244-s005.xlsx-Sheet1-Unnamed_7
Genes (18): ARID2, ATM, BRD4, ERBB2, FANCD2, FOLR1, FUS, KDR, KMT2C, KMT2D, MYH11, NACA, PIK3CA, PRKDC, PTEN, SETDB1, SPEN, TP53

Column: oncotarget-11-1244-s004.xlsx-P-values-Unnamed_4
Genes (27): ABCC6, AFDN, ARID2, ATM, BRD4, ERBB2, FANCD2, FOLR1, FUS, GATA3, KDR, KMT2C, KMT2D, LTBP2, MTUS2, MYH11, NACA, NOTCH3, PIK3CA, PRKDC, PTEN, SETD2, SETDB1, SPEN, STAT3, SYK, TP53
